Paper: PMC3973216
Source: Rummagene, which extracts columns of genes from supplementary tables. Genes are given as human symbols even where the study used another organism, and not in the table's order.

Column: cddis201498x4.xls-Sensitive_vs_resistant_97_probe-SYMBOL
Caption: Click here for additional data file
Genes (74): DFFB PSEN2 CSAG2 GRAMD4 CCM2 PXDN PTDSS2 GMFG GSTO1 FGF9 KIFBP HINFP CRELD2 PUDP CMTM7 CYP26A1 LONRF1 SPAG9 NAA38 FBXO6 OAF ELF3 ZP3 FOXD1 AZIN1 ZNF672 SIL1 CTAG2 CARD19 DHRS7 AK3 SELENOO SLC15A4 CTAG1A AGO3 TTC27 TSPO PAM PBX3 EVI2B GCLM IFFO1 SCN2A UBR5 SUSD6 RASAL3 GATM SLC17A9 GFOD1 CBX1 POT1 TRPM8 ACOT2 NELL2 PTPN3 IAH1 IL12A PIK3CG F2R OPN3 MFNG RGS12 PPM1H SIPA1L2 PLAAT4 POU4F1 TPGS2 EVI2A TOB1 CHFR POMT1 MAGEC1 HYOU1 MID1IP1

Column: cddis201498x4.xls-GO_ANOVA_KEGG_n_97-Unnamed_15
Caption: Click here for additional data file
Genes (9): MFNG FBXO6 FGF9 GATM DFFB TSPO IL12A F2R PSEN2

Column: cddis201498x4.xls-GO_ANOVA_KEGG_n_97-Unnamed_16
Caption: Click here for additional data file
Genes (9): PTDSS2 GSTO1 POMT1 HYOU1 FGF9 PIK3CG MFNG F2R PSEN2

Column: cddis201498x4.xls-Corr_to_sensitivity_35_probes-SYMBOL; cddis201498x4.xls-Corr_to_sensitivity_35_probes-SYMBOL_1
Caption: Click here for additional data file
Genes (27): FBXO6 NAA38 ELF3 EVI2B AK3 CHFR FGF9 SIDT1 ANKRD37 KIF4A ZNF672 UGGT2 RASAL3 SUSD6 POU4F1 OAF GCLM RGS12 IL12A EVI2A POT1 TRPV2 TOB1 PTDSS2 SLC17A9 F2R OPN3

Column: cddis201498x5.xls-Sheet1-GENE
Caption: Click here for additional data file
Genes (6): OPN3 RGS12 KIF4A FGF9 F2R ELF3
